Paper: PMC3377106
Source: Rummagene, which extracts columns of genes from supplementary tables. Genes are given as human symbols even where the study used another organism, and not in the table's order.

Column: emmm0003-0623.nxml--Target
Caption: of transforming oncogenes leads to cell-cycle arrest, differentiation or apoptosis, depending on tissue contexts (**Table 1**)  Experimental examples of oncogene addictionMYCH-RAS, K-RASABLHER2EGFR
Genes (5): ERBB2 ALK PARP1 BRAF EGFR
